Paper: PMC5984599
Source: Rummagene, which extracts columns of genes from supplementary tables. Genes are given as human symbols even where the study used another organism, and not in the table's order.

Column: main.nxml--Symbol
Caption: in the analysis, we obtained similar results with LAG3 remaining a highly significant predictor (**Supplementary Table 2**)  Left hemisphere robust multivariable regression. Using only left hemisphere data, LAG3 expression remains a highly significant predictor of atrophyAPLP1BST1GBAGPNMBHLA-DQB1LAG3LRRK2MAPTNRXN1NUCKS1PARK2PARK7PINK1RAB5ASNCASTK39TMEM175
Genes (17): PINK1, GBA1, LAG3, BST1, GPNMB, PRKN, LRRK2, APLP1, RAB5A, NUCKS1, PARK7, NRXN1, SNCA, MAPT, TMEM175, HLA-DQB1, STK39

Column: main.nxml--Gene
Genes (16): TMEM175, PARK7, STK39, MAPT, LAG3, SNCA, GBA1, NUCKS1, PRKN, GPNMB, APLP1, NRXN1, LRRK2, RAB5A, BST1, PINK1
